Paper: PMC12753499
Gene lists read by software from the paper's tables and supplementary files (Rummagene). Names were converted to human gene symbols, whatever the organism studied; row order is not kept.

Column: mmc3.xlsx-p53_RA_vs_p53_vehicle_motifs-motif_name
Genes (212): JDP2, UNCX, FOSL1, ZEB1, HOXA1, USF2, EMX1, NR1H4, MIXL1, TFAP2A, SOX14, ZSCAN29, LBX1, ZBTB33, EMX2, FIGLA, NEUROD1, KLF9, FOXH1, EN2, IRF8, MEF2C, CEBPB, FOXK1, IRF1, FOS, EN1, IRF7, OLIG1, POU3F1, ESRRB, DRGX, LMX1B, MSGN1, KLF10, TCF7L2, KLF11, GBX2, SOX2, SRY, ZBTB12, BHLHE23, FOXD2, RFX5, MNX1, TCF4, NHLH1, PDX1, FOXC2, JUND, SNAI2, NR1I3, SP1, BACH1, SCRT1, MYOD1, IKZF1, ETV2, MSC, TLX2, GLI2, PKNOX2, ATF4, RUNX3, NFYA, VSX2, TFAP2E, MYOG, SOX12, NFIL3, TFAP2B, PAX4, CEBPD, MAFK, POU2F1, POU3F2, PRRX2, KLF6, NEUROD2, GATA3, LMX1A, SOX8, SOX15, JUNB, SOX4, CEBPG, RXRB, ZNF341, PPARD, FOSL2, PBX1, MEF2B, MYF5, OLIG3, TFAP2C, RAX2, VDR, ZIC5, SPI1, RAX, VSX1, LHX2, HIC2, IRF9, YY1, NFYC, MAF, NR2C2, NKX6-3, TFEB, FOXP1, IRF5, ATOH7, HESX1, SHOX, MEF2D, ASCL1, THRB, SIX1, HOXB7, RFX2, OLIG2, RUNX2, ISX, HOXD3, KLF3, HSF1, KLF4, ALX3, PRDM1, FERD3L, SIX2, NEUROG1, IRF3, FOXB1, NFIX, BHLHE22, BATF3, GATA5, HOXD4, TFAP4, BATF, FOXP2, HOXC8, NOTO, GATA4, FOXF2, VAX2, ESRRA, GATA1, DLX5, FOXE1, NEUROG2, MEOX2, YY2, SOX10, NHLH2, BACH2, NFATC4, MSX2, KLF2, GLI3, TGIF2LX, SOX13, FOXC1, GATA2, USF1, DLX6, GBX1, CREB3L1, LHX9, CEBPA, RUNX1, HOXA2, ESX1, MEF2A, TWIST1, DBP, HAND2, HLF, SP3, MSX1, ARGFX, RXRG, GATA6, ZBTB18, MYF6, TEAD2, MXI1, NFE2L1, PRRX1, ATF7, CEBPE, GFI1, LHX5, SCRT2, FOXO4, SOX18, TCFL5, CLOCK, LBX2, FOXI1, IRF2, IRF4, ZNF24, SP4, POU4F2, EGR3, SOX9, FOXO6, TGIF2LY, VAX1

Column: mmc3.xlsx-E6_RA_vs_vehicle_motifs-motif_name
Genes (101): MXI1, MYF5, NFYC, MYOG, NEUROD1, FOXK1, TFE3, RELA, OLIG3, TCF7L1, JUND, IRF3, NHLH1, USF1, GATA4, LEF1, HIF1A, TCF7L2, MNT, HNF4A, FOSL2, SOX2, SOX8, MSC, BACH1, SOX14, FIGLA, NFE2L1, ZIC5, HLF, JUNB, FOXO4, HAND2, NR1H4, KLF14, OLIG1, BATF3, FOXI1, ZNF384, NEUROG2, FOXO6, FOXE1, EMX2, TFEB, RUNX3, NEUROD2, ASCL1, TFAP4, MYOD1, REL, SOX13, SOX4, IRF7, FOXC2, SOX12, IRF8, IRF1, ATOH7, NEUROG1, BATF, FOXP2, ZBTB18, SOX15, BHLHE23, CEBPA, HES1, CEBPB, BACH2, MYF6, CEBPG, CLOCK, HNF4G, EMX1, IRF2, ZIC4, IRF5, MAFK, RUNX1, CEBPE, SP1, SOX10, SRY, RUNX2, SOX9, NFIL3, SOX18, USF2, NFE2, NFIB, FOXD2, PAX4, TWIST1, FOSL1, JDP2, FOXC1, ARNT2, FOS, OLIG2, LBX1, KLF11, MAX

Column: mmc3.xlsx-E6_vehicle_vs_p53_Vehicle_genes-TOP_3_DIFFERENTIATION-RELATED_GO_TERMS_GENES; mmc3.xlsx-E6_vehicle_vs_p53_Vehicle_genes-Unnamed_1; mmc3.xlsx-E6_vs_p53_vehicle_vs_RA-Genes_with_decreased_accessibility_in_top_three_differentiation-related_GO_terms_in_E6_cells_vs_p53
Genes (95): GPC3, HOXB6, PCGF2, DLX2, HES1, RAX, HES7, SOX18, HOXC9, STC1, MKS1, SMAD3, DLL4, HOXD11, HOXB1, BTG2, NEK8, FOXB1, PKD1L1, WNT6, FOXJ1, HOXC10, BMP7, DVL2, NRARP, HOXB3, FEZF1, HOXB7, TBX2, BBS4, CHSY1, BARX1, SMAD6, MEIS3, MESP2, HOXB9, RTTN, NTF4, LRP5, HOXB5, CFAP53, RARG, HES4, TMEM107, HOXC8, FGF10, PIERCE1, HOXB2, ODAD4, HES6, LHX2, KAT2A, FOXF1, SFRP2, HOXC13, HOXD13, RNF207, BPTF, HOXD3, MNS1, RNF220, VANGL2, SOX17, TSHZ1, EOMES, MEIS2, NLE1, DNAI1, SKI, HOXC6, HOXD12, SMO, CYP26B1, SIX3, SMAD2, CCDC40, BMP4, HOXC4, NR2F2, SNAI1, DMRTA2, HOXB4, FOXA1, TP53, HOXC11, ITGAM, DNAI2, HOXB8, MESP1, PIERCE2, FOXC2, BBS7, WNT3A, ADGRG1, MDFI

Column: mmc3.xlsx-E6_vehicle_vs_p53_Vehicle_genes-Unnamed_2; mmc3.xlsx-E6_vehicle_vs_p53_Vehicle_genes-Unnamed_3; mmc3.xlsx-E6_vs_p53_vehicle_vs_RA-Unnamed_3
Genes (88): BBS7, HES6, TSHZ1, SKI, GPC3, HOXC10, HOXC9, HOXC6, SMAD2, HOXC13, LHX2, HES4, MESP2, DVL2, HOXD10, PIERCE1, RARG, ITGAM, HOXB1, PIERCE2, HOXB3, DLL4, BTG2, DNAI1, SOX17, HES7, SMAD3, CFAP53, SFRP2, SMO, HOXB4, HOXB6, MDFI, DNAI2, SOX18, BARX1, CCDC40, RNF220, WNT3A, DLX2, NLE1, FOXA1, FOXC2, BMP4, LRP5, HOXB8, PCGF2, TBX2, FGF10, PKD1L1, MESP1, EOMES, NEK8, HOXD3, CYP26B1, HOXC11, HOXD11, ODAD4, VANGL2, HES1, BBS4, FOXB1, TMEM107, SIX3, NRARP, KAT2A, FEZF1, DMRTA2, NTF4, HOXB5, HOXD13, HOXB9, MNS1, BPTF, CHSY1, HOXB2, HOXB7, MKS1, RNF207, HOXC8, RTTN, FOXF1, TP53, FOXJ1, HOXC4, NR2F2, SMAD6, SNAI1

Column: mmc3.xlsx-E6_vehicle_vs_p53_Vehicle_genes-Unnamed_4; mmc3.xlsx-E6_vehicle_vs_p53_Vehicle_genes-Unnamed_5; mmc3.xlsx-E6_vs_p53_vehicle_vs_RA-Unnamed_6
Genes (85): HOXB4, CCDC40, DLX2, SALL1, TP53, FLT3LG, SOX15, NR2F2, RNF207, AKT1, SMO, BMP7, MYO3B, HOXB9, MBD2, GGNBP2, PDGFB, HES1, SOBP, HOXD10, GCM1, HOXB2, SMAD2, PAX5, FOXC2, HOXD3, BBS7, HOXC11, FGF10, WNT3A, FBN1, RPL38, BMP4, SMAD3, EIF4A3, PCGF2, SNAI1, MDFI, FOXE1, NKX2-6, HOXB5, HOXB7, PTK7, VANGL2, NTN1, HOXC4, EFNA1, MAP2K1, HOXC9, MESP1, CHRNA9, TSHZ1, SOX18, KIT, MED1, SPRY2, FRZB, BPTF, BBS4, HOXB1, NHERF1, SOX9, RBPMS2, SPINT1, WHRN, APELA, HOXB6, MKS1, EOMES, HOXB8, RARB, HOXB3, PLCD3, SOCS3, TBX2, NAGLU, PHLDA2, STRA6, RARG, SOX17, ZNF568, FOXF1, DVL2, SIX3, RARA

Column: mmc3.xlsx-E6_RA_vs_p53_RA_genes-regionalization_132_genes; mmc3.xlsx-E6_RA_vs_p53_RA_genes-Unnamed_2; mmc3.xlsx-E6_vs_p53_vehicle_vs_RA-Unnamed_4
Genes (131): ITGAM, TBR1, HOXB9, FOXB1, GLI1, PCGF2, DLL3, HOXC8, MIB1, MKS1, IFT38, PCDH8, HOXC4, BBS5, LHX2, CHSY1, DLX2, EPB41L5, HOXA7, DLL4, DMRTA2, SMO, GORAB, IFT140, GALNT11, TP53, NR2F2, ACVR1, CDK20, HIPK1, SMAD4, ODAD4, SMAD3, PIERCE1, HOXA9, TBX2, DNAI1, BMPR1B, CRKL, RNF2, TMEM107, AXIN2, HEY1, HOXB2, AIDA, FOXA1, HOXB3, ANKS6, PCSK5, MESP2, SIX3, TSHZ1, HES7, HOXD3, BBS7, LRP6, NRARP, DBX1, WNT3A, MESP1, SMAD2, TDRD5, CTNNB1, BMPR2, HOXB7, KAT2A, HOXC6, PBX1, SFRP2, FOXD1, RNF207, IRX3, HOXC13, HES4, NOTCH2, HOXB8, GPC3, FGF10, HOXB1, GLI2, SOX17, BPTF, BBS4, EOMES, DVL2, HOXD13, TASOR, HES1, HOXD11, NTF4, ACVR2A, SNAI1, RNF220, HOXD10, SMAD6, OSR1, GREM1, FOXC2, RTTN, HOXC9, BTG2, HOXB5, PKD2, CYP26B1, CCDC40, PIERCE2, TMED2, HOXB6, PALB2, BMP1, MED12, CFAP52, MNS1, PGAP1, CIMAP3, SOX18, PCSK6, VAX2, NEK8, HOXA10, NLE1, HOXC11, FOXF1, GSX2, SIX2, TCTN1, DNAAF2, HOXC10, SMARCD3, HOXB4, VANGL2

Column: mmc3.xlsx-E6_RA_vs_p53_RA_genes-pattern_specification_process_141; mmc3.xlsx-E6_RA_vs_p53_RA_genes-Unnamed_4; mmc3.xlsx-E6_vs_p53_vehicle_vs_RA-Unnamed_1
Genes (140): HOXC8, MESP2, DLL3, HOXA7, TMEM107, SMAD3, SIX3, BMP1, GPC3, GLI2, HOXC6, HOXC13, HOXB1, HOXC10, PGAP1, RAX, DNAAF2, ODAD4, NTF4, BMP7, VANGL2, TMED2, GLI1, IFT38, AXIN2, NRARP, CIMAP3, NLE1, BBS4, HOXB3, SMARCD3, HOXA10, IFT140, SNAI1, PIERCE1, PCGF2, PCSK6, FOXF1, HOXC4, HOXB6, DBX1, HOXC9, LHX2, TDRD5, GALNT11, CHSY1, HOXB7, EPB41L5, SMAD4, RNF220, HOXD11, FGF10, MIB1, HOXD10, BPTF, SMAD6, EOMES, PALB2, RNF2, RTTN, CTNNB1, CRKL, LRP6, HES1, BBS7, FOXB1, CCDC40, TP53, TBR1, CFAP52, GSX2, APC2, ACVR1, MKS1, WNT3A, FOXA1, DLL4, HES7, HOXD12, SOX17, MED12, RFNG, PCSK5, BMPR2, HOXC11, PIERCE2, FOXC2, BMPR1B, DVL2, SIX2, TASOR, IRX3, NR2F2, SOX18, HOXB2, MESP1, VAX2, MNS1, BBS5, HIPK1, SMAD2, FOXD1, MEIS2, AIDA, CDK20, HOXB5, PBX1, ANKS6, OSR1, TBX2, CRAMP1, PKD2, BTG2, RNF207, DLX2, HOXB9, NOTCH2, ACVR2A, HOXB8, HOXD13, TCTN1, HEY1, SHROOM3, CYP26B1, KAT2A, GREM1, HES4, HOXD3, NEK8, PCDH8, ITGAM, DNAI1, SFRP2, HOXA9, TSHZ1, GORAB, HOXB4, SMO, STC1, DMRTA2

Column: mmc3.xlsx-E6_RA_vs_p53_RA_genes-embryonic_organ_development_141; mmc3.xlsx-E6_RA_vs_p53_RA_genes-Unnamed_6; mmc3.xlsx-E6_vs_p53_vehicle_vs_RA-Unnamed_7
Genes (141): SIX3, HOXB5, DLX2, TBX2, EOMES, MED1, ACVR1, SEC24B, TMED2, KIT, E2F7, PTK7, GLI2, MIB1, BPTF, FOXC2, HOXB3, CDK20, DNAJB6, STOX1, SOCS3, CHRNA9, PPP1R35, PCDH12, SIX2, FGF10, CIMAP3, HOXD3, RBBP6, AKT1, GCM1, TP53, MED12, FBN1, RDH10, PKDCC, MKS1, NTN1, NCOA1, COL2A1, TSHZ1, PCGF2, WNT3A, PBX1, HOXA9, SHOX2, HEY1, BBS5, HIPK1, SOX15, HOXC4, NR2F2, BMP7, DVL2, OSR2, IFT38, HOXD10, PLK4, STRC, HOXB1, MYO15A, SOX18, DYNC2I1, VANGL2, VAX2, ID2, ZNF568, NKX2-6, RPL38, HOXB4, SMAD3, NAGLU, SLC39A3, PRKRA, FLVCR1, SMAD2, RNF207, UTP25, GLI1, SNAI1, MBD2, CTNNB1, HOXB8, HOXA7, PCSK5, CCDC40, MTHFD1L, PALB2, FZD2, APELA, HOXC11, SPRY2, HOXB6, CHST11, BIRC6, BBS7, FOXF1, FBXW8, HES1, VASH2, EIF4A3, SOX9, STK3, PDGFRA, WHRN, PKD2, PKD1, FOXL2, POLE, RARB, FOXE1, OSR1, MESP1, RARA, USH1G, HOXB7, SALL1, MAP2K1, ARNT, EFNA1, CDH23, GRB2, IFT140, FLT3LG, NOTCH2, SMO, HS6ST1, INSIG2, SLC39A1, SOBP, HOXC9, CCN1, HOXB2, BBS4, PLCD3, STRA6, HOXB9, ZFPM2, SOX17, NHERF1, GGNBP2
